Paper: PMC3204396
Source: Rummagene, which extracts columns of genes from supplementary tables. Genes are given as human symbols even where the study used another organism, and not in the table's order.

Column: v1.xml-Table_6-Unnamed_0
Genes (6): C2, C3, C4A, C5, C6, C7
